Source: Rummagene, which extracts columns of genes from supplementary tables. Genes are given as human symbols even where the study used another organism, and not in the table's order.

Genes (86): FOXP3, FAS, TGFB1, USP18, CCL1, CCL7, IFNA5, IL10, CCL22, CCL4, NCR1, CD244, PRF1, COL1A1, IFNB1, CD6, CXCL12, KLRK1, TNFRSF17, TNF, LAG3, CD40LG, CEACAM1, ISG15, CSF3R, IL17A, SH2D1A, CX3CL1, CCL25, PTPRC, CCL27, IL6, TGFB3, IL13, IL9, GZMA, MS4A2, CCL2, HSD11B1, CD38, CTSW, CD207, CXCL14, CCL17, HIF1A, IL4, CCL3, IFNG, CD3E, KLRB1, CD86, CCL24, IL21R, CCL5, TGFB2, CD27, CD19, CCL28, CD8A, EOMES, CD163, DPP4, IL1A, CCL26, PPBP, CCL20, CCL19, PECAM1, MS4A1, IL15RA, KLRD1, IL15, FASLG, BLK, CD84, TBX21, CXCL10, CXCL11, SELPLG, IFNA7, CCL8, CXCL13, CCL21, CXCL16, IL21, GZMB
Column: mmc2.xlsx-dog_v_human_v_mouse_92-Human_reanalysis_of_GSE95474; mmc2.xlsx-dog_v_human_v_mouse_92-Mouse_reanalysis_of_Mande_et_al_JCI_2018
Caption: Multimedia component 2

Genes (91): CTSW, CD244, CCL2, KLRK1, CCL17, CCL4, GZMB, MS4A1, LAG3, IL17A, IFNB1, CXCL13, CD40LG, MS4A2, IL13, CCL21, CD84, IL16, CCL7, COL1A1, CD6, CXCL12, HSD11B1, IFNA2, PRF1, CD38, IL15, SELPLG, BLK, FAS, TGFB1, CCL20, CD19, KLRB1, IL10, CCL27, CXCL14, GZMA, FOXP3, USP18, IFNG, CCL25, CD207, CCL19, CCL24, IL21, CX3CL1, CEACAM1, SERPINB2, CXCL11, FASLG, IL4, CCL28, IL15RA, DPP4, CCL22, CD86, ISG15, EOMES, CD8A, PPBP, CSF3R, TNF, PTPRC, IL21R, NCR1, IL12B, IL6, TBX21, KLRD1, IFNA7, PPARG, CD27, CCL5, SH2D1A, KIT, TGFB2, PECAM1, IL1B, TNFRSF17, CCL1, CCL8, CD163, CCL3, HIF1A, CXCL16, CCL26, CD3E, IL9, TGFB3, CXCL10
Column: mmc2.xlsx-dog_v_human_v_mouse_92-Unnamed_1
Caption: Multimedia component 2

Genes (84): MS4A2, KLRK1, BLK, TBX21, IL21R, CD163, TGFB1, IL17A, FASLG, CCL22, IL13, HIF1A, CD244, PRF1, CD207, CCL26, CXCL13, TGFB3, TGFB2, USP18, IFNG, IL15RA, CCL5, CCL25, PPBP, CCL4, CCL3, FOXP3, CD6, CD19, IL9, IFNA5, MS4A1, CCL24, LAG3, CCL2, TNF, COL1A1, DPP4, CD40LG, CCL27, CCL17, CXCL12, IL15, IL21, CD8A, CD3E, EOMES, CXCL11, CD84, IL4, CXCL16, IFNB1, ISG15, SH2D1A, CCL8, KLRD1, CD38, IL1A, CTSW, PTPRC, CX3CL1, PECAM1, HSD11B1, CCL28, CCL7, CCL20, CXCL14, CEACAM1, GZMB, IL10, CCL19, CD27, CSF3R, KLRB1, TNFRSF17, GZMA, CXCL10, NCR1, IL6, IFNA7, SELPLG, CCL21, CD86
Column: mmc2.xlsx-dog_v_human_v_mouse_92-Canine
Caption: Multimedia component 2

Genes (139): ACOD1, SELPLG, TRAT1, IL9, MS4A1, S100A12, CXCL16, USP18, PTPRC, POMC, GZMA, CCL8, FAS, IFNK, GZMB, NCR1, PNOC, NTRK1, CCL26, KRT5, WIF1, TACR1, IL6, TSLP, IL17A, CCL28, IL15RA, EDA, S100A1, CD19, CD27, CXCL10, TGFB2, CCL23, CCL3, CRHR2, CCL16, CXCL11, HSD11B1, CCL24, FOXP3, IFNA7, EOMES, TNFRSF17, CXCL13, NGFR, FLG, IL4, PRLR, IVL, PPBP, CD163, HIF1A, IL21, COL1A1, IFNB1, CPA3, BLK, IFNG, TGFB3, MC5R, HDC, LAG3, EDAR, CD8A, KRT1, CD86, MS4A2, CTSW, CRHR1, MTNR1A, CD6, SH2D1A, CCL2, TYR, IL21R, CCL20, IL10, CD244, CX3CL1, TGFB1, CCL21, FASLG, CCL5, OXTR, IFNA5, CEACAM1, CCL7, CCL13, KLRB1, CCL22, FCRL2, KLRD1, MC2R, CCL4, KLRK1, IL13, CXCL17, TBX21, ISG15, ADAR, CCL19, FMO1, CXCL8, KLK7, CCL17, HSPA1A, CD84, CD3E, CD40LG, KRT10, CXCL14, PECAM1, MTNR1B, CD207, CXCL12, PRF1, TNF, CSF3R, PTGER4, MC1R, ADRB1, SFRP2, CCL27, CD38, ADARB1, TAC1, KRT14, CCL1, CCL25, DPP4, IL1A, ADRB2, SLC6A2, AHR, DCT, IGFBP5, IL15, BATF3
Column: mmc2.xlsx-dog_v_human_160-Human_reanalysis_of_GSE95474
Caption: Multimedia component 2

Genes (159): IGFBP5, IL21, CXCL8, ADRB1, PPBP, KRT10, CX3CL1, PTPRC, CXCL14, CCL26, TGFB3, CCL2, RPL13A, CAD, KLK7, NCR1, IL13, KRT5, MS4A2, CCL8, SFRP2, SELPLG, IL12B, CCL28, CRHR2, EDAR, NGFR, CCL25, EOMES, MTNR1A, CCL7, CD207, IFNK, CXCL11, IL15, CCL1, CHRNA7, PPARG, PNOC, TBX21, IL6, CD244, CXCL10, CD19, MS4A1, CCL16, FOXO1, CD38, NTRK1, WIF1, CCL24, S100A12, DCT, MTNR1B, CXCL17, BLK, ADRB2, HSPA4, CD27, OXTR, TSLP, IFNA7, CCL4, COL1A1, CCL20, PRF1, CCL5, CCL27, SLC6A2, CXCL13, FAS, CD40LG, IFNA2, TRAT1, CCL22, TGFB1, IL10, S100A1, SERPINB2, CD3E, SH2D1A, TAC1, TGFB2, TACR1, CXCL12, IL9, EDA, ADARB1, CCL13, CCL3, HIF1A, CRHR1, CCL17, CXCL16, CCL21, KLRD1, CD8A, B2M, TNF, BATF3, AHR, HDC, FOXO3, CYP1B1, PECAM1, KLRB1, VGLL3, DNMT1, IL17A, HSD11B1, KLRK1, LAG3, KRT1, TYR, IL15RA, MC2R, CPA3, CCZ1, PRLR, TNFRSF17, CD86, IVL, GZMA, FASLG, VDR, DPP4, MC1R, IFNB1, IL21R, SCAP, FCRL2, FOXP3, CCL23, IFNG, GZMB, CD6, HPRT1, USP18, KRT14, FMO1, CEACAM1, IL4, PPARA, CYP1A1, KIT, RXRG, CD163, IL1B, PTGER4, CSF3R, CCL19, MC5R, CTSW, CD84, FLG, ISG15, ADAR, POMC, IL16
Column: mmc2.xlsx-dog_v_human_160-Unnamed_1
Caption: Multimedia component 2

Genes (136): CD6, MTNR1A, ACOD1, MTNR1B, SLC6A2, NGFR, DCT, CCL22, CPA3, CX3CL1, CD244, FASLG, CCL7, FMO1, TGFB3, BATF3, PNOC, CD8A, CD27, TYR, CCL5, KRT14, POMC, AHR, CCL26, CCL16, TGFB2, DPP4, WIF1, ADAR, CCL21, CD38, CRHR2, IFNA5, USP18, CCL3, KLRB1, TGFB1, KRT5, CXCL12, IFNK, GZMA, CSF3R, IL1A, PRF1, CCL4, SELPLG, TNFRSF17, TBX21, IL4, NCR1, IL13, ADARB1, EDAR, EOMES, CXCL8, KLRK1, SFRP2, CCL27, CD84, MC1R, FOXP3, GZMB, CXCL13, NTRK1, HDC, IFNG, PECAM1, OXTR, IL15RA, CCL28, FLG, IL17A, CD40LG, IL21R, ADRB1, IL15, CCL24, MC5R, MS4A2, ISG15, CXCL11, S100A12, KLRD1, IVL, PTGER4, BLK, PPBP, CXCL10, HIF1A, CTSW, CD3E, SH2D1A, ADRB2, EDA, IL9, CXCL16, TACR1, MC2R, CD86, IFNB1, PRLR, CXCL14, CD163, TSLP, CD207, S100A1, TAC1, CCL2, IGFBP5, PTPRC, CCL23, CD19, LAG3, TRAT1, IL21, FCRL2, HSD11B1, CCL19, COL1A1, CCL8, IL6, TNF, CXCL17, IFNA7, CCL20, CCL25, CCL17, CRHR1, HSPA1A, MS4A1, CEACAM1, CCL13, KRT10, KLK7, IL10
Column: mmc2.xlsx-dog_v_human_160-Canine
Caption: Multimedia component 2

Genes (724): SLAMF6, EBI3, TLR8, XCL1, EPCAM, TNFSF13B, SH2D1B, CD8A, IFNG, NCAM1, IRF5, SOCS3, BCL10, ICAM1, RSAD2, KLRD1, LRP1, CD27, TGFBR1, FCGR2B, EP300, CSF2, CXCL11, CXCR5, ITGAL, HRAS, HCK, TIRAP, COL1A1, TBK1, MASP1, CREBBP, IL7, PDGFC, IL23A, THBS1, IRAK4, MRC1, TLR6, CD14, MX1, TNFSF13, BMI1, SMAD4, TGFB1, DLL4, CASP3, SERPINB2, MST1R, ITK, MAVS, TNFSF10, CD55, FOXP3, CD44, MAP2K2, CSF3R, STAT3, VWF, GZMK, MPPED1, CMPK2, RRAD, IL2RB, IL18R1, CD69, JAML, EDC3, GFI1, SIGIRR, IFI44L, CD3D, MCAM, IFNGR1, TGFB3, AKT3, CREB1, GBP2, CCL7, STAT5B, CARD11, IRF7, MR1, LYN, C8A, CD244, AIRE, EGR2, BCL2L1, SF3A3, ANXA1, IL15, UBC, PSEN2, PLAUR, EIF2B4, IGLL1, IL17RA, TNFRSF1B, TNFRSF18, CCL19, CD4, IL16, CD5, TP53, CCL28, IL18RAP, EGR3, MS4A2, PIN1, TRAF6, CXCL14, IGF2R, GATA3, LILRA5, LTK, CCR4, NEFL, OASL, MAPK11, IFIH1, FOXJ1, C3, IL5, LTA, ATG10, CD40, TMED1, HAVCR2, TLR4, HMGB1, CD63, CCL27, CTSH, CCR6, IL1R1, ATG12, CLEC7A, TAP2, COLEC12, ECSIT, KLRB1, CD276, MAF, HDAC3, IL5RA, SAP130, IDO1, RELB, ELANE, IGF1R, FLT3LG, MASP2, CCR2, TNFSF15, CCND3, JAK1, IL6ST, NLRP3, ILF3, TNFRSF13C, CD59, CCL25, SERPING1, ATG5, CXCR2, RUNX1, DPP4, SH2D1A, PML, PRKCE, IL13, ATF2, IL11, CTSW, EWSR1, IL19, PTGDR2, IL22, SNAI1, IL33R, BST1, ANGPT1, CXCR3, IRF2, PIK3CG, TANK, BCL2, NECTIN2, CD3E, IL22RA2, CCR1, IL17RB, CD81, MME, CD38, SYT17, CLEC4A, ITGAX, TLR7, C1R, DMBT1, CASP1, NUP107, CD68, CCL8, IRF3, ICAM4, THY1, ATF1, SPINK5, MYD88, TREM1, ABL1, TLR1, EPSTI1, LY9, CD3G, DUSP4, SLAMF7, IFI27, CCL24, JAM3, PSMB7, IRF4, CD40LG, ELK1, NRP1, ARG1, USP18, C1QB, NOS2, TIGIT, IFITM1, IL1RN, CCL1, CDH1, CD209, CCL4, IL2RG, IL21, CHI3L1, CKLF, MX2, RORC, TDO2, CTSL, CD1D, VIM, CEACAM1, CSPG4, LTB, CD8B, CREB5, LGALS3, TAPBP, IL3RA, ATG7, ANP32B, DUSP6, PVR, CSF3, C1QBP, NOTCH1, SMPD3, OAZ1, DEFB1, CXCL2, TNFSF8, CD37, LIF, OAS3, PMCH, ITGA2B, ABCG1, COL4A1, CYFIP2, TNFSF14, POU2AF1, IL9, ZAP70, IKZF1, SDHA, USP9Y, NFATC1, ICAM2, HCST, MPO, IL10RA, NFKB1, IL1RAP, IFNA2, C1QA, CCL21, SPN, ITCH, IL17A, PSMB10, HIF1A, TRAF2, TAP1, CD274, NLRC5, KLRC1, IL25, CDH5, CD163, CYBB, CD79A, PDCD1, ITGA4, ADGRE1, IKBKB, C2, PRG2, CD96, RUNX3, SYK, IFNAR2, IFNB1, IL13RA2, EGR1, SLAMF1, TNFSF4, IFIT2, SBNO2, CCL17, MAP3K1, IL18, VEGFA, NFKB2, PSEN1, C4B, MAP2K1, TNFRSF9, CFP, NOD1, AICDA, CMKLR1, BID, IL15RA, PRDM1, PLA2G1B, PIGQ, SMN1, APOE, TIE1, TLR3, POLR2A, ENG, TYK2, MAP2K4, CSF2RB, CXCL5, IFNA7, CXCR6, TAL1, SELPLG, SLC11A1, TWIST1, GUSB, ALCAM, TNFAIP3, LITAF, MEF2C, CD34, OSM, TXK, LTBR, ERBB2, CTSS, CRP, IRAK1, MAP3K7, TNFRSF14, JAK3, NFATC4, ITGA1, IL17F, CCR9, CCL22, MAPK3, FEZ1, CR2, CD47, BATF, ITGA6, CSF1R, IRF8, PTGS2, RPS6, VCAM1, ICOS, NCR1, F13A1, IKBKG, NT5E, CFH, CDK1, C6, PAX5, C7, CHIT1, SELL, IL1A, ZNF205, PSMB8, IRF1, CD22, GTF3C1, STAT4, IL22RA1, FUT7, CCR7, C3AR1, FYN, HAMP, HSD11B1, ATM, ITGB3, STAT6, SMAD3, CXCL1, PDGFRB, CD19, IKBKE, IL1B, MAPK14, POLR1B, ABCB1, COL3A1, TNFRSF11B, TNF, GZMA, GZMM, CD79B, ITGB4, TNFRSF1A, ICOSLG, EOMES, TNFRSF11A, XAF1, PRKCD, IL10, CCR8, F2RL1, SELE, IL4, CD70, XBP1, TNFRSF12A, MAPK8, NFATC3, LCN2, KIT, CIITA, IL13RA1, PNMA1, AXL, CD48, CARD9, CD7, CD83, C8G, BST2, IRAK3, TLR5, IL2, IL23R, ANGPT2, BLK, FOS, KLRG1, C9, JUN, TREM2, IL3, SOCS1, C8B, CD200R1, RIPK2, CD2, LCP1, IL34, MMP9, MFGE8, CD180, TGFB2, CD99, CCR3, LCK, TNFRSF10B, CXCL16, SPP1, CD200, KDR, CYLD, MAP3K5, TXNIP, LBP, ENTPD1, A2M, MSLN, MSR1, FN1, ITGA5, BCL6, ITGAE, FPR2, ADA, CLEC6A, CD6, IL7R, PIK3CD, CD80, CEBPB, CCL3, LY96, ALAS1, BIRC5, TCF7, FLT3, CCL26, CLU, IFNL2, PPIA, STAT1, CD36, CFD, YTHDF2, IFI35, TGFBR2, BAX, CX3CR1, PLAU, TNFRSF8, TEK, IL12RB1, REPS1, CCRL2, CCL11, ADORA2A, HPRT1, TMED7-TICAM2, LY86, ITGB2, PSMD7, PRF1, IL4R, IRGM, THBD, SAA1, LAMP1, PDCD1LG2, IL12B, GBP5, GZMB, CD9, ARG2, CD84, TFRC, IL27, CD207, TUBB, TBP, CD86, GPR183, IL6R, FADD, IL21R, SH2B2, RELA, CD74, LRRN3, IL12A, STAT2, NFATC2, CD164, ST6GAL1, TFEB, SLC7A11, IL12RB2, DOCK9, RAET1E, IRAK2, CD33, CXCR4, TFE3, VHL, RAG1, MBL2, TAB1, MIF, CFI, ITGA2, ZBP1, CDKN1A, DDX60, F12, PECAM1, MUC1, EGFR, TOLLIP, POLR1G, S100A8, PPARG, JAK2, IL36R, TRAF3, S100B, ETS1, IL1RAPL2, STING1, RORA, CD46, BLNK, MS4A1, CMA1, TLR9, INPP5D, CXCL3, TICAM1, TNFSF11, IL24, MERTK, ABCF1, TPSAB1, CCL20, ITGAM, TNFRSF4, IL11RA, LAG3, CXCL12, ATG16L1, CX3CL1, FASLG, TNFSF18, RPL19, MARCO, LTF, LYVE1, POU2F2, IL2RA, PSMB9, TBX21, ITGB1, NFKBIA, CFB, HSPB2, MAPKAPK2, SIGLEC1, IFNAR1, NOD2, ISG15, AMBP, CD28, CTSG, CLEC5A, FAP, CASP8, PYCARD, HERC6, IFITM2, TLR2, LAMP3, FCGR3A, MEFV, CXCL13, OAS2, ULBP1, FAS, APP, MNX1, C1S, BTK, LAMP2, CD160, CHUK, CTLA4, CCL5, RIGI, CXCR1, EEF1G, CD53, PPBP, CSF1, PSMA2, CD247, CXCL10, TNFRSF17, XCR1, CCL2, MAPK1, IL17B, TNFSF12, C5AR1, CAMP, ABCA1, IL1R2, TNFRSF13B, IFI44, CXCL9, TIMD4, KLRK1, YY1, ISG20, IL6, FCER1G, VEGFC, SMAD2, BTLA, IKZF2, PLA2G6, MAP4K2, PTPRC, MYC, NUBP1, CCR5, IFNA4, FCER1A, NCF4, IFIT1, IFIT3, REL
Column: mmc2.xlsx-mouse_v_human_730-Human_reanalysis_of_GSE95474
Caption: Multimedia component 2

Genes (708): DMBT1, IL6R, AKT3, SAP130, IL17RA, MAP2K2, HDAC3, EDC3, MCAM, IFITM1, IL17B, ANGPT2, CD14, ICAM1, MNX1, ITGB3, SLAMF6, PDGFRB, MEF2C, SMN1, KLRG1, CD164, MAP3K7, ITGB1, STAT6, PSMB8, CD80, IKBKE, CTSL, CD46, MX2, CSF2RB, USP9Y, TWIST1, LTBR, CTSH, MAP2K1, TNFRSF1B, ABCA1, CFI, BMI1, REL, ITGA6, CFD, LTK, TNFRSF14, COLEC12, EWSR1, IL2, EGR2, LTF, TFEB, GZMM, F12, TGFB2, KIT, THBD, RUNX3, IL21, MPO, IL15RA, IKZF2, OAS3, TMED7-TICAM2, EP300, LRP1, ITGA2, TGFBR1, IRF4, CXCL10, DDX60, ITGA5, ERBB2, FEZ1, CFB, CD79A, COL1A1, IL5, CDH1, CCL4, IFIH1, OASL, F13A1, VIM, FOXP3, CD244, AXL, SMAD4, IL17RB, USP18, CDK1, ARG2, JAM3, LAMP3, MAPK11, CCL27, DUSP6, CD55, OAS2, TNFRSF9, IL3, TNFRSF13B, CSF2, MARCO, MAPK8, DOCK9, SH2D1B, IFNL2, ANXA1, TRAF2, KLRB1, CYBB, TLR1, IFNAR2, LBP, ITGAE, TLR6, ABCF1, NLRP3, IL6ST, CSF1, SOCS1, XBP1, FN1, BTK, TFE3, SPINK5, YTHDF2, LY96, ETS1, CD96, POU2F2, PSMA2, CFP, CCR9, IL1R2, HPRT1, CD3D, TLR5, PPIA, SDHA, JAK1, CSPG4, LGALS3, EOMES, ICOSLG, ITGA4, IL4, GPR183, CXCL3, CXCR3, CCL22, STING1, IL1RAPL2, VHL, ZNF205, HAMP, CXCR1, FUT7, SELL, CDH5, NOD1, IRF3, TAL1, CXCL5, C3AR1, RELB, FCER1A, CSF3, FOS, TNFSF12, CLEC7A, ATF1, TNFSF14, PSEN2, STAT1, ANGPT1, TAP2, NUP107, ITGAM, CD28, MASP1, TIRAP, APP, HMGB1, CLEC4A, IL33R, GTF3C1, NFKBIA, COL4A1, RUNX1, IL11RA, POLR2A, EIF2B4, CTLA4, PAX5, LCN2, SERPING1, MAPK3, TOLLIP, ENG, NECTIN2, CIITA, IL1A, CD47, SBNO2, CXCR6, CARD11, NFATC1, PTGS2, ELK1, TCF7, PRKCE, IFNG, BCL2L1, CD59, IDO1, POLR1G, ECSIT, GBP2, CD44, CXCR4, IRGM, MASP2, BCL10, CD200R1, CX3CR1, GZMK, CD48, NFKB2, BCL6, ATF2, IFNGR1, TGFB3, CCR4, IL6, TLR9, TBP, CREBBP, GBP5, RAG1, NFATC4, PYCARD, AICDA, C1QB, TRAF3, IRAK1, MFGE8, CHUK, RAET1E, IL13, CCL25, ST6GAL1, TANK, CCR8, TNFSF13B, TNFRSF13C, ITGB2, YY1, TEK, IFNA2, CD22, TLR7, ITGAX, TREM1, IGLL1, CCL7, NLRC5, TNFRSF1A, ITK, IGF2R, HSPB2, IL7R, GATA3, SIGIRR, SMAD3, C5AR1, ISG15, CEACAM1, MIF, IL17F, JAK3, CAMP, BAX, TXK, CD99, RIPK2, ABCB1, SIGLEC1, IL2RA, NOD2, CMA1, PDCD1, ALAS1, TMED1, MBL2, LYVE1, THY1, CCL17, IFNA4, TP53, IKBKB, NRP1, CMKLR1, NOTCH1, ATM, C1QBP, C4B, LIF, CD209, EBI3, PDCD1LG2, PSMB10, C8G, PSMB9, TNFRSF18, CD200, IFNAR1, PLAU, ADA, VEGFC, TPSAB1, HAVCR2, POU2AF1, PRF1, IFIT3, SELE, C1QA, TLR2, SPN, PTGDR2, FYN, CASP3, CCL19, IKZF1, ITGA1, TNFSF18, IL15, CFH, MR1, IFNA7, ENTPD1, CXCL9, PLA2G1B, FCGR3A, CD274, PLAUR, PLA2G6, CD69, IL22, CREB5, SAA1, LY86, CMPK2, PRKCD, TLR4, MYD88, MAF, IL2RB, MUC1, BLK, TGFB1, TDO2, NEFL, MERTK, TNFRSF11A, IL1RN, EGR3, CR2, NCR1, SH2D1A, IL13RA1, FCER1G, TFRC, IFITM2, ANP32B, C1S, XCL1, HCK, KDR, CASP8, ATG10, ICOS, CXCR2, AMBP, LITAF, FCGR2B, IL21R, CD8A, CDKN1A, IL12RB1, FOXJ1, RORA, SMAD2, IGF1R, IL11, FADD, BST1, GUSB, TYK2, IL7, IL36R, MAP3K1, SYT17, LAMP2, REPS1, MSR1, IL22RA1, CXCR5, TIMD4, SLAMF1, TNFSF10, SELPLG, SLC11A1, CRP, DPP4, CYLD, MMP9, GFI1, PML, DLL4, CD38, CD36, IL1B, IL23R, JAK2, SH2B2, ADORA2A, CXCL11, NFATC2, MAVS, NFKB1, CCL21, PTPRC, C1R, CD180, STAT5B, ISG20, ABL1, XAF1, CD163, MRC1, NT5E, MME, CEBPB, ICAM2, SERPINB2, IRAK2, CX3CL1, RIGI, CXCL12, KLRC1, EPSTI1, F2RL1, CD40, IRAK4, ATG12, SNAI1, NUBP1, CCR3, CD83, MX1, ICAM4, PIK3CG, VEGFA, EGR1, IRAK3, CD8B, DEFB1, CASP1, TGFBR2, MPPED1, OSM, TBK1, CD37, CD53, HERC6, THBS1, CCR2, TNFSF8, SMPD3, IL17A, IFI44, CD27, IFIT2, CSF3R, MAP2K4, MYC, SOCS3, MS4A1, CLEC5A, LYN, STAT3, IL23A, C9, ADGRE1, C2, PRG2, RPS6, TNFRSF10B, ITGA2B, SF3A3, TRAF6, ITGAL, VWF, CARD9, TNFSF13, IL2RG, CD68, PIK3CD, BID, CCL24, MST1R, CD81, CCL28, TNFRSF17, EGFR, IL24, CD160, SLC7A11, CXCL13, CLEC6A, PRDM1, PMCH, CTSS, AIRE, TXNIP, CD70, PECAM1, MEFV, TNFAIP3, IL10RA, CD247, CTSG, JAML, TNFRSF12A, CD86, NCAM1, LTA, RORC, PDGFC, CCR6, CD84, LCK, CD79B, TNFRSF8, CD63, PSMB7, UBC, TNFSF11, IL25, TREM2, CCR7, JUN, DUSP4, TIGIT, PPARG, CKLF, CD19, CCR1, IL1R1, ZBP1, IL1RAP, NCF4, PSMD7, MS4A2, ULBP1, TLR3, STAT2, IL22RA2, FASLG, IRF5, IL10, CSF1R, A2M, IL3RA, CTSW, RSAD2, SYK, IRF7, CD40LG, CD34, CHIT1, S100A8, FAS, ITCH, BATF, HSD11B1, IL18R1, ABCG1, STAT4, TAPBP, TUBB, EPCAM, LY9, KLRD1, CD207, PIGQ, LAG3, IL9, INPP5D, SLAMF7, MAP4K2, TLR8, CCL5, IRF2, CCND3, ITGB4, LRRN3, MAP3K5, CCL26, RELA, CD3G, IL4R, OAZ1, COL3A1, HRAS, ATG7, IFI35, LCP1, IRF1, CHI3L1, RPL19, PIN1, ALCAM, TNFRSF4, FPR2, TNFSF4, NOS2, CXCL2, PSEN1, BST2, CREB1, GZMB, TICAM1, VCAM1, IL12RB2, IL13RA2, ATG16L1, XCR1, TAP1, BTLA, CD33, IL18RAP, CCL20, C8B, IL12A, CD1D, MAPK14, ILF3, LILRA5, RRAD, EEF1G, GZMA, APOE, C7, IL19, IL16, IL27, IFIT1, IFNB1, IL34, S100B, HIF1A, IKBKG, IFI44L, TIE1, IRF8, PPBP, HCST, LAMP1, TNFRSF11B, CCL8, CCL3, LTB, PNMA1, CD276, SPP1, CXCL14, CCL11, C8A, CCR5, ELANE, IFI27, MSLN, IL18, NFATC3, KLRK1, ARG1, ZAP70, FLT3LG, C6, POLR1B, CCRL2, IL5RA, FAP, TNFSF15, IL12B, TBX21, TAB1, ATG5, CD74, BLNK, MAPKAPK2, BIRC5, CLU, CYFIP2, CXCL16
Column: mmc2.xlsx-mouse_v_human_730-Mouse_reanalysis_of_Mande_et_al_JCI_2018
Caption: Multimedia component 2

Paper: PMC9040131
